Source: Rummagene, which extracts columns of genes from supplementary tables. Genes are given as human symbols even where the study used another organism, and not in the table's order.

Genes (19): ALX3 ARPC1A CDK11B EPS8 FGF8 FGFR2 FMNL2 GRB2 KLF5 KRAS LDB1 MAP2K3 MAPK1 MLXIP OSR2 PAX6 SH3BP5L SOS2 TUBA1B
Column: pnas.2506886123.sapp.pdf-2-Unnamed_3

Genes (16): ABI2 CFL1 DCAF7 GDPGP1 GSN HSPG2 ITGA6 ITGA8 PLA2G6 RAC1 RBM24 SMAP1 SPAST TIAM2 TUBB4B WASL
Column: pnas.2506886123.sapp.pdf-3-RALA

Paper: PMC13016080
